Paper: PMC7488025 (part 2 of 3)
Gene lists read by software from the paper's tables and supplementary files (Rummagene). Names were converted to human gene symbols, whatever the organism studied; row order is not kept.

Column: 12920_2020_748_MOESM9_ESM.xlsx-Sheet1-NS_vs_E-cig
Genes (2214): NECTIN3, SLC12A9, SHPRH, TMEM106B, PGAP2, RNF138, RAD21, NAA20, DPYSL5, HBP1, LTBR, PIK3CB, MZT1, RANBP9, AEBP2, TCF4, AMT, VSNL1, CALM3, KIF5A, ZBTB5, LAMTOR1, ANKFY1, LRIG2, KIT, CEP97, RFTN2, STRN4, DOC2A, MOGS, DLGAP1, UBE2E1, GRIA2, EN2, LUC7L3, RGS17, UBE2H, SEMA4G, MLLT11, LGALSL, CYP26B1, ATOSB, LIMK1, BCOR, GOLGA1, SLC6A1, RNF19A, ZFP91, JUNB, TPM2, BMP5, CNBP, SPPL3, IRS2, USP3, CBX2, ONECUT3, GIGYF2, CYYR1, GNPDA1, LMLN, POTEM, APPBP2, MAP3K5, CDK6, FAM13B, SIDT2, CHST10, CHSY3, XKR4, GLI3, VIM, VASH2, GMPS, ARRDC4, SPRY1, NCOA4, ENTREP2, ZFC3H1, VHL, PLXNC1, TMED2, PPP1R3B, ATF2, MIOS, SLC5A9, ITGA6, ANO4, TTLL7, ORC2, N4BP2L1, TRPM7, VPS25, DNAAF9, SPTAN1, IDH1, USP38, IL13, VKORC1L1, ALX1, NIPAL4, COL24A1, ZNF641, PDGFRB, C8orf44-SGK3, POLE3, ROBO1, KLHL28, DCAKD, HELZ, CBFA2T3, KRT80, SGK1, HMGN3, SMCR8, LIMD1, GK5, RBM33, DCX, RAB38, PTPRD, MIB1, CRK, PARD6B, EML6, ARL4D, OSMR, SRSF3, OMG, ZNF512B, WWP1, DIAPH2, LSM14B, NKAIN2, CENPK, FOS, PRICKLE2, FRMD8, MBLAC2, PRRG4, RPS15A, SUN1, POTEG, SCN1A, PCMT1, ELAVL4, CD86, LHX5, CDC50A, ZC4H2, EAF1, RNF11, WDR82, THAP9, SETD3, SOCS1, ZC3HAV1L, RASL10B, DUSP22, ADAMTS15, ZNF711, FADS6, FOCAD, TEAD3, TBX1, PDCD10, COL25A1, CBX7, INIP, RAPGEFL1, GPATCH3, SRSF2, ZNF516, IGFBP5, CASKIN1, ZKSCAN3, NFIA, ATP2A2, LARGE1, INSM1, SATB1, GID8, TCF7, ITGA8, NPAS3, HTR7, SAMD4B, TRIB1, ATG5, GPR137, CASP7, CDH22, PDSS1, SOX2, ADD3, DAPK1, TSC22D3, RNF20, SOWAHC, CHEK2, GGCT, LRFN2, SLC4A4, ACTC1, ADAMTS7, TTC39A, GDPD5, VPS37C, CPEB2, POGLUT1, SLC16A1, STX16, ACAP3, XKR6, SCD, BBC3, DDX19B, NIPSNAP3B, ANKRD13B, C19orf47, FAM13C, HEYL, ZNF879, AKAP19, EMB, RTCA, XKR8, COL4A6, ZFP36, SEC23A, CDK5R1, FKBP5, CREBZF, CBX3, C1orf52, TARDBP, E2F7, EXTL2, VPS26B, METAP2, TBX20, DNAJC25, RORC, SOX4, SMAP1, SOX9, DLST, SCAF4, YWHAE, H3-3B, TTLL4, ZSCAN20, LGI1, LRMDA, CFL2, RASA1, HNRNPF, MED14, BCORL1, PDHX, STX17, SLC1A4, DAW1, AMOTL2, GYG2, NASP, PDIK1L, MOB1A, COL3A1, SYS1, ADA, LIPH, OSR1, SNAI1, KCNA4, CALM1, TBC1D10B, AKAP5, HDIP1, GRB7, DESI2, THY1, PPP3CB, SUCLG2, MXD1, STK40, ELMO1, TET1, FOXD1, PRR14L, SMARCA5, HAPLN1, SNX16, JAG1, PGM3, PPP1R16B, PSEN2, FAM222B, NT5E, GABPA, UNC119B, SKP2, MSANTD3-TMEFF1, DPYSL3, EMP2, DRC9, SLC25A15, PTBP3, PAN3, REV1, KRIT1, ZNF608, DDX19A, AP4E1, TP53RK, BACH1, RNF157, RUBCNL, RUMY2, KLHL23, ANKRD13A, KDM6B, ATP2B4, ZNF202, PRRX1, PHF6, FZD4, ADAMTS10, CDIN1, CNTRL, HES7, FBXO32, FAM193B, DLL1, GPCPD1, PET117, SLC66A1, ASPNAT, CEMIP2, FASLG, YWHAZ, SMARCAD1, LARP4B, GAN, RUNX2, EPHA4, PALD1, TPM3, ATXN7L3, KMT5C, ZNF200, EPHA3, TENT5A, CRELD1, ATAD2B, BCAT1, LDB1, LIN28B, NANP, GNPTAB, GLDC, NKX2-2, UGCG, PGCKA1, BCL7A, TMEM183A, PLXND1, MARS2, S100A8, IRX4, PICALM, NIPSNAP3A, PMM2, SLC16A6, PIP4K2B, STXBP5, RBM22, PLD3, PCGF5, MRPL43, ITGA11, RRAD, NHLRC2, ARHGEF38, ID1, ZWILCH, PCLAF, SPARC, KCNJ6, CTHRC1, NUS1, DDAH1, SLC25A24, POP1, CHSY1, LRRC57, PABPC1, ARHGEF7, USP21, LRRC59, GLIS2, ZNF70, IL1RAPL2, GAS7, MSH2, ACP3, GOLGA4, OSTC, TRAF5, SCAF8, RASD1, RTN4R, TET2, RAB30, SELENON, DNMT3B, C18orf32, RBPJ, AEN, NRAS, PGM1, IGF2BP1, ABHD4, E2F5, ZNF391, HIF3A, STMN1, DUSP1, RSF1, SLC35D3, AGO4, SLC25A18, ACER2, LRRC58, HLX, RPS21, PSME4, UBE2G2, CSAD, CUEDC1, NECAP1, MTMR9, WDR26, SEC14L1, ARID3A, SBK1, CYSLTR1, PDE12, PIAS4, HBEGF, PALM3, DIABLO, PPP1R3A, SLC44A1, PDE7A, JMY, HSPE1-MOB4, PIP4K2A, IL10RB, SLC24A4, ITGB8, PAAF1, ZZEF1, HMOX2, ELP1, FEM1B, CD276, SIX5, PPIP5K2, TRAFD1, IKBKE, ZNF710, RNF39, CARF, EIF4E2, SMARCD1, GLRX, LMX1A, MBNL1, PRKAA2, NPM3, HDX, GNG5, SUCNR1, AAK1, ZBTB8A, COL5A2, DCAF15, ADRA1D, SLC38A11, VAT1L, RNF144B, MYO1F, FAM135A, ADAMTS9, WARS2, ETS1, SENP2, DENND2C, CCR7, ATXN1, STIMATE, FAT4, FBXO3, SLC25A34, C8orf58, PTP4A1, CCL1, SCYL3, SETDB1, BAX, RAB11FIP4, KCTD5, RBMS1, PLA2G3, ZSWIM6, PRR3, SMIM14, ALKBH1, ARRDC3, LGI3, CCL22, CASP3, TMPRSS3, BCL2L11, UHRF2, GABRB2, KDM5B, RMI1, DTX2, SLC20A1, UNC13B, DYNLT1, COTL1, CRTAP, CCDC43, SMUG1, AP2M1, SLC35B4, COIL, UBE2D3, DPH1, FRMD6, CRY2, MXI1, TPM1, CD34, AP1AR, SOX5, E2F2, LYVE1, CMPK1, SALL4, KLF5, APBA1, C11orf87, RNF7, IGDCC4, TNFRSF21, PBX3, PIGX, SOCS2, TTPA, MCMBP, ACSL6, PTPRU, ELMOD2, SPRED3, UBTD1, GNA13, CCNJ, CAPRIN1, PRPF40A, TRAF4, WNT9B, ITGA4, ADAM15, GK, CNOT6, MBNL3, SKIDA1, GALNT3, CANT1, SPRYD4, GPR156, RTCB, ABL2, RABGAP1L, CPS1, RARB, WBP1L, PSRC1, EPC1, NAGPA, HOOK1, RNF222, SYT2, PCDH1, TMX1, TAF4B, DLL4, TIGD5, SIDT1, ISLR, PPARGC1B, SLC6A9, YPEL2, PRKAB2, SLC16A14, SALL3, CAPN7, TSPAN14, GPR37, FLI1, DBN1, CDC42SE1, ASS1, AKAP6, SIRAL2, ADO, ZNF248, PI15, UBE3C, KDM4B, COL4A1, MAU2, TNS3, FAM91A1, CALCR, EIF3J, PDE5A, EFNA5, MTSS2, SLC39A5, RAB22A, FBXO28, NTF3, NUP35, DNM3, GLUD2, CCN4, NXT2, ASB3, PIK3R3, TRPC6, ARHGAP24, RAP1B, DCBLD1, KANK4, RBFOX2, RCN1, CDV3, KIF5B, CHST1, RNF141, IDH2, CTNNBIP1, GBX2, CCNYL1, MARCHF5, UBE2I, MIDEAS, DMRTC1B, CDC34, TRAF3IP2, TSPAN4, SPOPL, PAPPA, GRID2IP, NTNG2, TAF11, BEST3, TMEM121B, ZNF174, PALM, SLC35D2, DNAJB11, KLHDC8B, GPR75-ASB3, KLHL42, ADAMTS8, DCAF12L1, CNR1, CRYBG2, GPR157, AMMECR1, SLC6A15, MOV10, WDFY1, RALGDS, PPM1E, SYT1, RBFOX1, PCDH19, RERE, GPAT4, SWT1, E2F3, SLC25A22, KCTD21, KPNA4, TM2D2, CSNK1G3, TIMP3, CPD, HOXD13, MOCS2, RNFT1, PDHB, UBE2V2, SOCS6, VAV3, BRD10, NAP1L1, SREK1IP1, EMP1, LPGAT1, RAB27B, TSPEAR, GABRA6, ZCCHC3, PRR18, SIRT1, EFR3A, CA3, KLF7, MAP3K12, NCKAP5, GARRE1, FGF18, ERBB4, TMEM170B, PRPF38B, KLHL31, LIPT2, CXXC4, RUFY3, AGO3, MAP6D1, COL8A1, YTHDF3, ENPP2, MCF2, TMEM121, MSTN, STXBP1, GPR63, CTDSPL2, MEX3B, MBD5, JAKMIP3, MEST, GSKIP, MIA3, NKAPD1, FAM43A, NME6, ELF4, SH3BP5L, TUBB2B, MRPL49, ACVR1, IGDCC3, MEIS2, SYPL2, CCNL2, IGF2BP2, OLIG3, ATP1B3, ARL4A, CBX6, SLC17A7, LIN7C, HAPLN3, POLR3D, SAMD12, LBR, STAT3, ABHD6, STAC, HS3ST2, TRANK1, ZMIZ1, PTAFR, SMAD1, NSMCE2, LCLAT1, ELOVL5, ZNF280B, TRIM41, FREM2, UBE2F, HS2ST1, AHCYL1, DLGAP2, INO80D, PIGA, ADAM19, BTBD3, PITX2, IGF2BP3, PTX3, PLEKHO1, TMEM229A, NEK3, DYRK1B, TRIM63, SLC16A2, CBFB, SLC2A12, TNFRSF11A, SNX24, GRIP1, CELF4, PGRMC1, FIGN, CCL3L1, ZBTB11, CEP85, SLC22A7, PRDM1, CGNL1, RFLNB, TRAPPC8, NEUROD1, PGP, TDG, ZNF688, POGZ, PDCL, PDP2, ARID4A, EPHA10, UBE2D2, GALNT7, PPP1R3D, MTMR4, MEIS1, SYT9, SRL, BACH2, PPTC7, AIFM1, BSND, LAMC2, SLC30A3, PXMP4, USP6, RTKN2, SMTNL2, SAMD4A, NKX6-1, SCN9A, PFKM, FAR1, LRATD1, FHDC1, RAB23, SEC16B, MSL1, SKAP2, COL9A1, NGF, PBRM1, SOX13, PELI1, YY1, HYI, CCND1, SNX18, CHRNA7, SH3GLB2, SIAH1, FBXO30, PRKAR2A, CTNS, HNRNPU, LSM11, REL, EFHD2, ARHGAP28, SGK3, ADAMTSL3, PARM1, RAB4B, NFIX, PDIA6, COL14A1, TMUB2, MED8, CHIC2, AP2A1, SLC15A1, ARF4, BAK1, CAMKK2, ETV1, SPECC1L, FOXJ2, PON2, DUSP9, PLEKHF2, CACFD1, CA10, ERBIN, JAKMIP2, CACNA1A, KBTBD6, ATPAF1, EIF4G2, LRRC20, RYBP, RAPGEF4, PKIA, CACHD1, EPC2, B4GALT6, ADAM17, LIMK2, S1PR2, ZNF784, TP53, RNF44, PPP1R13B, RAB40C, TIA1, RUNX1T1, TMEM260, ADAMTS3, ADAM12, TCIM, ASAP1, HTR1E, PAK4, SECISBP2L, TADA2A, PANX2, DUSP11, MYO6, ARMC1, PRDM5, MLLT10, COL4A2, STEAP3, CAPN5, GATM, TLL1, MARCHF4, ALKBH5, NR4A2, CHD7, CPSF7, UBAC1, DEXI, SOCS4, KNOP1, COL1A2, TRIM17, REV3L, KCNC3, CCNK, CPEB4, ALS2, SLC16A10, CSNK1A1, PIGU, USP44, TFDP1, CD69, TMEFF1, PI4K2B, RDH10, ANKRD27, TRA2B, USP2, CHUK, HSDL2, ADRA2A, TMEM170A, STK38L, GPAM, PCYT1B, INTS6L, BMF, GPR150, SMS, EDNRA, GDF11, RAP1GDS1, ZNRF1, MTUS1, STAG2, COX17, PC, CSTF2, BEGAIN, ATG9A, EGLN2, RECK, MSI2, ICMT, REST, CPNE8, YTHDC1, PPIL3, DUSP16, TMEM255A, GOLM1, KLHL20, ADRB1, ANKRA2, STMP1, JDP2, BACE2, ATP8B4, TMEM143, RHOBTB1, GPR61, FSD2, IER5, TIMM17B, LOXL2, SOCS3, KLHL13, IQCB1, C1QTNF6, KLK10, BCL2L1, RRM2, RRAGD, WNT9A, LHX1, ETNK2, GABRB1, ABCB9, ZNF473, CCDC28B, SLC60A1, PRMT2IP, TGDS, GJD2, TTL, MBTD1, SFXN3, TGFBI, ZNF10, LEMD3, NREP, ARL15, FAM168B, ELF2, HS3ST3B1, ZBTB34, LBH, PSMB8, EVX2, PCDH20, ATP5PB, CDC42, NRK, GPM6A, HHLA2, TAOK1, ST3GAL6, SLC35F1, SLC9A9, CCDC117, ZBTB47, MSN, IFI30, TMPRSS2, CHRD, GPR146, MEX3A, ARVCF, KDM5C, BMPR1A, MAP3K2, GNAL, AP3S1, DGKH, ADRB3, PMP22, ZNF367, MBTPS2, FAM184B, SERPINE1, NUP155, TNFAIP1, PARP8, DOCK7, IL1RN, NOTUM, YPEL5, SCN4B, CHD1, ICOS, CCNY, CLP1, SINHCAF, TMEM179B, TMEM65, HIC1, CDC25A, SLC25A44, GSG1L, NIPAL1, VOPP1, LDLRAD3, FRZB, FZD3, CYRIB, LYPLA1, MMP11, BMP1, SYNGR3, ZNF282, ZSCAN25, ADIPOR2, KCND1, CCDC71L, RNF34, ASF1A, TMEM41A, TRAPPC14, TUBGCP3, DCP2, TBKBP1, PDGFB, SOS2, SLC43A2, ARK2C, ATOSA, SLC30A9, P4HA1, ACVR1C, MYCBP, DCAF7, NELL2, CDS2, MATCAP2, PAN2, ARID3B, LAMC1, COL1A1, COL19A1, GABRA5, PLEKHH1, HECTD2, SURF4, MICAL1, FNIP2, MMP19, OVOL1, ZDHHC21, LMO4, ZNF24, GREM1, CD200R1, VGLL3, SLC6A5, SGMS2, WTIP, DAAM2, TMEM178B, GREB1L, CAT, MDM4, SMNDC1, PAQR6, PFN2, ADAMTS2, KCNC1, GNG10, ZPBP2, AZIN1, FBXO11, NFATC3, RRP1B, COL2A1, CPOX, IL1RAP, SLC6A14, KMT2C, HLF, BCL2L2, SKI, MIX23, COL13A1, ZNF341, MSX1, LRRC8D, COL15A1, HOXB8, HNF4G, IFFO2, NUDT11, COMMD2, SNX10, PLAU, COL21A1, SLC25A4, NTRK3, HIVEP1, HMCN1, SLC35A4, CHST2, TSC22D2, ST6GAL1, ZBTB7A, MAP3K3, UCP3, IFNG, KCNIP2, VIP, RAD23B, COL5A3, TMCC1, RAP2B, AAR2, EDN1, DRD1, FBXW7, ZNF521, CYB561, NAA40, P4HA2, PTHLH, HABP4, VANGL1, RFX7, KLHDC3, MSANTD2, LRATD2, KCNQ4, GALE, VSTM5, FBN1, BTBD9, R3HDM1, FAIM2, UBE2E3, PPID, BLOC1S6, BCL11B, CDC37L1, HAPSTR1, PPP1CB, ZKSCAN4, WASL, TASP1, FKBP4, CCL3, OSTF1, EN1, TEX2, DCUN1D4, LRIG3, EGR2, CYB561D1, CAMK2N2, PEG10, ZNF618, IGF1R, NR4A1, TMTC3, SCML2, TET3, RAB12, ELOVL4, STRN3, SNN, THBS1, RAB15, NARF, ARHGAP19, RAB32, EDEM3, EHD2, DYRK1A, PANX1, OXR1, LCOR, LPL, JPH4, ADRB2, BDP1, ZBTB18, RGS16, DMP1, TIMM8B, ZBTB8B, HMGB3, MEGF6, UFM1, CAMK2D, AMOT, RFFL, ANKRD46, TNFRSF1B, TMPPE, CALN1, CCNJL, ETV3, XK, UPF2, SF3B1, SLK, PDGFC, INSRR, GALR1, ERLIN2, FAM241A, KCNE1, YBX3, MIF4GD, PABPC1L2B, CEP164, ZNF583, RUNDC3B, PARG, MAPRE2, TRPC7, EPB41, NT5DC3, BNC1, CSGALNACT2, STRIP1, COX5A, GFPT2, CALU, ZFAND5, PHOX2B, TGFBR1, ARMCX2, CRCT1, TLCD3B, ISL1, ADAM9, ELAVL2, SMPD3, GDPD1, CDKN2D, SMAD7, MYO16, LRRC8B, PCGF3, TBX5, TMEM26, CTNND1, ITGB3, DGKD, CACNG4, MIF, MTMR3, CACNB4, RPRD1A, KREMEN1, CLSTN1, KLF11, ANKRD17, AMER3, GRAP2, GALNT2, SNX27, VTA1, R3HDM4, KBTBD8, MAP3K7, SMC1A, FAP, DIP2B, MAPK6, CDH20, STIM2, NFIB, TRIM71, CNTFR, CREB5, MFAP3L, SLC5A6, INO80, SLC41A2, STOX2, ETV4, TBL1XR1, HDAC4, POLR1D, VLDLR, SEC22C, IFFO1, ZBTB14, SVIL, AHCTF1, CORO2B, STX3, PXT1, KLHL25, RUMY4, RAVER2, ARG2, CALB1, CCSAP, NKAIN1, AMER1, PITPNM3, COL11A1, TUSC3, CNTN4, DPP8, EEF2K, TMEM132A, FBXO45, GGNBP2, TRABD, LIMCH1, AMFR, CPA4, F2RL1, GPR27, CALB2, GSTA4, RFX6, ELN, RAB8A, TBC1D7, LYSMD3, PSORS1C2, KCNJ2, AKAP13, TANC1, CCDC144A, UPK1B, DKK3, HMGA2, PTBP1, FMN1, NXF1, PPM1D, NEXMIF, EPDR1, KCTD17, HOXD1, SDC4, EED, THRA, MAPK7, SLC39A9, SIX4, BECN1, GALNT1, SEC61A2, CREBL2, AHR, EIF1AX, KPNA5, ING5, KIAA1958, FGFR3, GPR85, ATP11C, BEND4, GSR, NR6A1, ACTR3C, CERCAM, MAZ, USP34, SKIL, GPX7, RIPOR2, RCBTB1, DDIT4, VCPKMT, ZBTB26, NEFM, ATG16L1, CHIC1, SP8, E2F6, GPR180, IMPG2, MED28, RWDD4, KBTBD7, DHX57, RBM10, RNF38, CADM2, CAMK2N1, ABCC10, KXD1, TTC31, MAP2K3, CPED1, TMOD3, KIF3B, CCDC148, RTL5, CYRIA, OSBPL3, EEA1, TRIM23, CCNF, ABL1, HOXB1, VASH1, SEC31B, PPIC, STAB2, VAPA, RIMOC1, PEX11B, IGLON5, SLC10A7, NME4, BRD2, ANGPTL2, GPR50, GNAI3, ZFYVE26, ZBTB39, PHC1, MTDH, HMGCS1, NSF, CSRNP3, CPEB1, USP48, PPP2R2A, NR2F2, ZNF275, SRSF7, SESTD1, DENND6A, ATP8A1, THRSP, SH3RF3, KLHL8, SOX12, FUCA1, RBM24, ZNF362, ZNF570, HAS3, UBXN2B, CUL2, TARBP2, LYN, ST6GALNAC4, MTOR, FBXL14, LOXL4, MYBL2, KIF26A, FRAT2, FBXW9, COL4A4, EFS, TRIB2, TVP23B, RHEBL1, SETDB2, SLC30A6, APBB3, AGPAT4, IL17RD, ESPL1, FRMD4B, P2RX1, ACTN1, LHX8, TNFSF9, MCL1, ANKS4B, UBE2J1, HOXA11, HRK, PTPN13, INSIG2, MEF2D, QDPR, GPC4, ARL5A, SLC2A3, SLC5A11, PRMT6, TMEM236, S100A10, CTPS1, GHR, SRSF10, CCDC178, SLC25A32, FGB, TFEC, ENHO, TMEM134, MARCHF1, PCBP1, GOLGA7, HIC2, SULF2, KLF4, CPEB3, VIPAS39, DIPK2B, ERC1, BTF3L4, IP6K3, KLLN, KRAS, RSAD2, CCNE2, JAK1, NANOS1, GPR132, DOLPP1, COL4A5, CARS1, ADAMTS5, PURA, POLR3G, NRIP1, ATF1, PTEN, CDCA8, MAML1, KCNC2, MACROH2A1, NRXN3, HOOK3, WDR44, DOCK2, RICTOR, IRS1, CFDP1, TFAP2C, RFX2, DTX4, STX2, CLDN12, N4BP2, CPSF4, GTF2H1, PEX5, LHX9, P2RX5, ABCC5, GPR26, SLC22A5, ADAMTS18, EML5, DPP4, ITSN1, FKBP14, MED6, FAM3C, GEMIN2, TGFBR3, ERLIN1, ERG, SCN3B, SNIP1, TSPAN18, TNIK, TMEM181, TENT2, PCSK6, MAB21L1, BZW2, KCTD10, NAPB, STC1, ZNF225, BTBD10, BLMH, CYCS, SLC35A5, FZD5, FKRP, ZBTB16, ARF5, MED12L, MATN2, CLK2, HEG1, KLHL2, SPRY2, DNAJC13, FGF20, INSR, DAGLA, ABCB6, GRAMD2B, MAPK10, HMGA1, MKRN3, PDCD4, PPP3CA, CLDN11, OSBP, RAMAC, C3orf52, FANCF, ZNF689, IL12A, GNS, NUP160, NID1, SCHIP1, TNFAIP3, RASEF, URM1, RCOR1, TMEM87A, HOXA1, POU6F2, TRO, RTN4, ADAMTS17, PRSS22, SPINDOC, PARP16, THAP12, CHL1, SPAST, SLC35F4, INA, DGKZ, WNK3, GALNT15, KDM3A, SNAPIN, CEBPD, REEP3, USP45, SLC29A3, MSANTD4, MLF1, MYCN, EOMES, NKRF, NIPBL, TPK1, SH3RF1, BAZ2A, GCLC, AKAP10, ZBTB41, BIN3, B3GNT5, EMSY, CASP5, ISM1, ZC3H11A, DPH3, KCTD15, NPR3, TECPR2, SLC25A27, PLA2G15, ZBTB43, DUSP4, PKN2, EOGT, PSPC1, DNMT3A, CELF2, MGA, FAM167A, IGSF1, DENND2B, BDKRB2, MFAP2, ULK2, RARG, SENP1, DNAJB1, ZFP36L1, LANCL1, TAB2, TFEB, NRSN1, NOTCH2, SEPTIN7, FSTL1, FXR1, KDM5A, SLC25A12, SLC52A3, CYP24A1, ZNF774, NHLRC3, ATL2, PIK3R1, AFF2, PRKRA, GCNT4, NUAK1, CDKL2, CDCA7, ARHGEF12, LGR4, NAV3, UACA, PAQR8, DCAF12, ATXN1L, GTPBP2, FOXG1, ITM2B, PHETA2, POGLUT2, MYO9A, ABI3BP, LAMA2, NEGR1, IRF2BPL, SMARCC1, BZW1, GNG2, PRDX3, CLASP2, SRSF6, NKD1, KCTD16, AMMECR1L, ESCO1, BEND7, CINP, MLIP, SLC30A1, MINPP1, TAF5, RNF220, PLEKHG7, RAB7A, HEPHL1, CLEC2L, OTUD4, NOVA1, FZD8, SDK1, NRBP1, KCNJ11, SESN1, SS18L1, SH2B3, PXDN, TMOD2, CORO1C, CAPZA1, STK39, CRISPLD1, CAMK2G, FOSL2, HDGF, WDR37, CSPG4, PLEKHA1, ZBTB10, MOB4, YBX1, MED26, IQCJ-SCHIP1, BRWD3, ATP6V1A, DNAJB9, TBX21, SLC10A6, GRHL1, PRKG1, ZNF382, ASAP3, TWF1, KCTD20, FOXO3, GDF10, DSC2, MMD, NKIRAS2, VCF1, ASXL3, TESK2, PLAG1, GALC, VEGFA, NPEPL1, JAZF1, ARHGAP20, GEMIN7, INPP5A, SHOC2, MFSD11, FAM13A, GLCCI1, TSC1, CYP46A1, NDN, RAP2C, IREB2, TCEA2, FAM133A, CAPN3, ZNF385B, SNAP23, C9orf72, KCNRG, SEMA3A, RSRC2, FKBP3, PHLDB3, FAM131B, C1orf74, PPARGC1A, ATG2B, EBAG9, DTWD2, LIN28A, GNAI2, TEPSIN, TUBB2A, RAG1, KMT2E, MOG, WASF2, CCL7, DPF2, CHFR, NRBF2, ADAM22, KDELR1, MMP16, CAV2, AJUBA, CELF3, CEP76, MEDAG, KCTD8, GMNC, PDPR, PAPOLG, TP53INP2, PGGT1B, THAP8, OSBPL6, CDKN1A, RTL9, TMEM135, GJA1, NIPSNAP1, MYLK, VAPB, TBPL1, LASP1, TNRC6A, CLPX, CNOT8, RHBDD1, FOXB1, DLGAP4, PBX2, PLPP6, NAALADL2, BEAN1, SERBP1, CILP2, NDEL1, USP47, SSBP2, XRN1, SLC36A1, FAS, MICOS10, NOL4, LINGO1, CRLF3, PTPRK, SSR3, ST3GAL1, MAN1A2, IL10, ISG20L2, ZCCHC17, LRP12, NFIC, LRP4, HAS2, ERGIC1, PHACTR2, AP1S1, INSIG1, MFAP3, ZNF366, NID2, NLRX1, SIAH3, TMEM234, TRIM9, LIFR, RALB, MARCKS, HOMER1, MARCHF9, RALGPS2, FNDC3A, COL6A2, CYP19A1, CLOCK, ELL2, VAMP4, GRAMD2A, CCDC91, ZNF518B, PCSK5, RMND5A, SPIRE1, USP42, ST6GALNAC5, LAMP2, ERCC4, ABHD17C, YBX2, SPHKAP, SIX1, CDYL2, UBFD1, SLC39A11, HOXC11, CELF6, DDX3Y, KCTD2, FAM81A, C5orf15, SLC5A8, GATA5, PCTP, NEUROD6, UTRN, SEMA6B, CEP135, WASF1, EYA2, PMAIP1, MIGA2, SEMA4C, RDX, RASGRP1, HTRA3, GRB10, LYSMD1, MAF, RB1, UNC5A, PSEN1, RGL1, TMEM169, AKT3, EPM2AIP1, TLNRD1, CCL3L3, RASAL2, TGFB2, DCUN1D2, BLOC1S5, HAND1, MAP4K3, GDF6, XPNPEP1, SCAMP5, F11R, DPP3, EPG5, TMC7, ATXN7L3B, BCAP29, ZBTB37, RNF122, ZDHHC20, PPP1R14C, POLR2J2, FERMT2, RGS9BP, ANAPC15, DBF4, RSPO2, ZFP36L2, DYNLL2, SRSF11, HOXA5, SNX30, PCBP2, ENTPD7, MAP3K1, TNFRSF1A, SPSB4, RAET1L, SRGAP3, B3GNT7, GTF2I, CCNT2, KIF2A, COL6A3, SLC23A2, MIEF1, JARID2, ABCE1, COL27A1, ARHGEF15, SOS1, TGIF2, TUBD1, ATOH8, ZNF697, SDAD1, SNRK, LMBR1L, PROM1, CTDSPL, GAB1, G6PC1, SYNCRIP, DNAJC25-GNG10, YOD1, MAFB, HLA-DQA2, COL7A1, NDST2, CCND2, U2SURP, ZFP41, MYORG, FAM110B, POLR2D, PRPH2, RPUSD2, SLC7A10, SERPINH1, CCDC85A, RASGRP3, SCN2A, GXYLT1, COL9A3, PLP1, ABHD14A, SENP5, GNAO1, USP46, LRRC8A, ZC3H10, OSTN, MYL6, STRBP, PSMA4, NEK9, BTG2, KLF9, FOXP2, ISLR2, SLC30A4, ZPLD1, MAFG, STARD3NL, PEX5L, HMGCR, SLC8A2, ARL6IP6, KLF10, SHROOM4, TXNDC5, GIPC1, DUSP8, ITGB1, LRRC17, KCNJ3, COL22A1, MBOAT1, PNPO, UBP1, ANKRD52, CCN2, IHO1, ZNF469, ARMCX1, FNIP1, ABHD17B, PLEKHA8, VAMP7, SMIM3, LIMD2, PPP2R5C, GTSF1, SMIM17, GRPEL2, PBX1, NHLH2, GLUD1, ING1, RCC2, RIOK3, LIF, DLEU7, DDI2, ZNF451, MAP3K13, PSMD7, XKR7, TXLNA, CDC7, ZC3H3, GNG12, ZXDC, KCTD3

Column: 12920_2020_748_MOESM9_ESM.xlsx-Sheet1-CS_vs_WP
Genes (534): CRIPT, PHAX, IGF1, GSDME, TMX1, FZD7, SNN, NINJ1, ELMO1, ARCN1, NDFIP1, CLTC, GRID1, CAPZA1, POLR3G, SYS1, TAP1, NAB1, FBXO33, LUC7L3, NFATC2IP, PTPRS, CHIC2, KCNA5, NDFIP2, CDK4, TTC14, ZNF804A, NANP, UST, ZNF597, SEMA3A, CTBP2, IL17RD, RYBP, DPP8, CDC42SE1, ZNF580, KCNRG, MIER1, SMIM14, ATP6V1A, MAL2, NXT2, HNRNPA3, LRRC8A, XKRX, UTRN, DLX5, ZNF688, PPP1R3B, ARL4A, TTR, RAB5A, SLC24A4, TMSB4X, UNC119B, GCFC2, CLCN3, GJA1, STX12, CDK5R1, TBC1D15, YRDC, ASH2L, MCTP1, TIMP3, RNF138, RASSF5, TPM3, BRI3BP, YPEL2, WDR1, PTMA, NXF1, VAMP2, RSBN1, SNX2, ATP5MC3, FBXL14, SRSF9, THAP12, BICDL1, SFPQ, MSRB3, TERF2, EIF1AD, BET1, ABHD2, TSLIG2, FHIP2A, HELZ2, MECOM, ATG13, TKT, CAAP1, C2orf69, CCSAP, MAB21L1, CXCL1, RRBP1, DLG4, MMD2, ADAM12, DHX15, UBE2E3, MON2, ZNF250, FZD2, GLCCI1, RAVER2, MIPOL1, MAPK14, PURA, TMEM68, CD164, COQ10B, UPRT, DCAF12L1, TTK, CCNC, MAPRE1, SOX9, GRIP1, VAMP4, STARD13, NUCLEOLIN, LINGO2, RSBN1L, ANKRD34B, CDC42, EDN1, G6PD, TNKS2, CXCL2, SLC10A7, MINDY3, XPO6, PPTC7, AKAP12, KLHL7, RTN4, KMT2E, CBX3, MOB3C, TSPAN4, BAG4, PSMA4, B3GAT1, VWC2L, IRS2, RMI1, MDH2, AKAP11, CXCR4, NECAB1, KALRN, DGKE, GBP1, RRAGC, POGK, SLC25A30, IARS2, ARID2, BSCL2, TPM4, OSBPL7, SCHIP1, LEP, MPZL1, FOXG1, CEP44, AQP4, BMP10, SLC38A11, CCR4, ARG2, BPNT1, C9orf152, TRAPPC14, KRAS, SMIM10, YWHAZ, DENND6A, SRSF3, DDX5, TMPRSS2, COX5A, MYLK, FUBP1, C2CD5, GPR34, UBE2D3, TPPP, SRRM2, PAX3, STC2, PPIH, E2F5, SOCS2, IPO7, ZBTB8A, BDNF, CAPN3, ANKRD1, SKIDA1, SKIC8, PTPRD, SRI, UBE2H, CDK14, ARPC3, ARHGAP21, PALS1, SERP1, JUND, NBEA, HNRNPK, EIF1AX, SLC37A3, FAM107B, SH3BGRL, TAGLN2, TMCC1, SMAP1, CALM2, NREP, PLEKHO2, CCNG1, EIF4E, BLCAP, PRDM12, MINDY2, EIF4E3, PCF11, ARFIP1, SMARCB1, KIF13A, ZMPSTE24, CHODL, FGF14, NYAP2, LPAR1, MAN1C1, SLC44A1, TGIF2, CYCS, FOSB, H3-5, ZMAT3, THBS1, KCNIP3, ANXA2, PIRT, ELOF1, VASP, PTBP1, RASA1, SUCNR1, SH3GL1, SP2, FGF17, GPR6, PIP4P1, ZKSCAN1, PHF6, FBXO3, PRKACB, HNRNPU, GPR137C, TIGD6, SESTD1, SLC16A1, LIN7C, AKIRIN2, LUC7L2, MEOX2, PAK5, GPCPD1, IQCJ-SCHIP1, GFRA1, EPB41L4B, PEA15, NPR3, WDR48, MYEF2, FBXO45, PCED1A, CTH, ABCC8, NRXN3, SEC63, KLF4, ZNF800, CXCL11, ELF1, CPEB4, PLPP3, HCN1, MXD1, GPX8, RNF141, RNF111, NOL4, EBPL, KCNJ2, MXD4, HSP90B1, NUP35, EMX2, HOXB4, MPP7, SPRED1, METTL23, TMEM135, AP1S1, AXL, SC5D, FAM168B, STRN3, LRCH1, PIGF, NALF1, FSTL1, BACH2, ERMP1, SEC61A1, CERT1, FMC1-LUC7L2, CASK, FN1, MASTL, MATR3, TCF12, MED1, PPIB, SRSF1, VSX2, NCK2, SYN3, COG3, CCDC178, DHFR, HSPD1, OLIG3, CHSY1, RNF145, HNRNPDL, ACTB, TRIM2, TIMM23, ST6GALNAC5, ZNF26, SNAP25, SLC71A1, ASPH, RARB, CPEB1, CMIP, RIT2, CORO2B, SELENOH, KTN1, HSPE1, MSANTD2, ANP32E, UBE2E1, MAP4K3, TLX2, FLI1, IL6ST, PEX5, FNBP1L, RABGAP1L, EYA4, SLC39A8, NKX6-1, HSDL2, MAP7D1, MTSS1, CD81, PDE7A, RABEPK, MBLAC2, PFN2, JARID2, HAND2, PPP4R2, SNX18, PARD6B, CDKN2B, ANXA4, NR1H3, EIF4G2, GCH1, LRRC59, KIF2A, CBL, CERS2, YWHAQ, HSPA9, RAP1B, RASL11B, CPED1, NDRG3, DNAJB1, EHMT2, PICALM, HACE1, DAW1, OTX2, RCOR1, SEC62, NDP, GBP3, ANP32B, SEC23B, USP33, MEX3B, FAM91A1, SH3BGRL3, SLC29A3, LMBR1, NETO1, KCNAB3, SLC45A4, NAA50, SLC35A2, DGKZ, JAM3, PGD, ZFHX3, ERCC6L, NFIB, PSMD9, NKD1, HMGN1, MTX1, HDIP1, RIMOC1, RHOQ, SNAI2, ZNF280C, ANKRD29, TRANK1, RAB18, SLAIN1, SCO1, LASP1, SLC35B3, ACER2, UBR5, GDF6, CTTNBP2NL, CRISPLD1, NAP1L5, MRPL18, MMD, ZNF148, DLL1, PDGFA, SLC25A22, H3-3B, INSIG2, NOVA1, ZDHHC13, NME2, MAEA, ADPGK, SLC35F1, DGKH, AZIN1, KANK4, PPP2R5A, PSMD5, MARK1, TACR1, TWF1, METAP1, NUDT10, ALX1, GPD2, VPS45, STARD7, CPNE8, EWSR1, PAXBP1, RSPO3, ELAVL3, TMUB2, PDCD10, ETS1, RAB11FIP1, GLS, RNF135, ATP2C1, SRGAP2, CCDC91, EAF1, RNF14, CD40LG, NME1-NME2, C1GALT1, ZC2HC1C, GPRASP3, CPLX2, CNN3, CITED2, GCLC, PIK3CB, SLC17A7, TNPO2, HS3ST3B1, TPK1, GTF2B, CDON, TMEM243, FBXW7, SLC25A14, DDHD1, OSTF1, PAQR8, ABCB7, CORO1C, NFATC2, NET1, TMEM178A, RAB43, MTMR4, CPEB3, CENPK, NR4A2, ZNF281, APBB2

Column: 12920_2020_748_MOESM9_ESM.xlsx-Sheet1-CS_vs_E-cig
Genes (782): MAML1, ADAM9, ITSN1, INO80, DNAJC25, CD34, LHX9, IRS1, FBXO3, SNAPIN, B3GNT5, ANKRA2, RNF34, CCNK, ZBTB11, STMN1, WDR44, FLI1, MMP19, AP2M1, EAF1, TWF1, EPG5, GLUD1, SEC22C, DYNLL2, TRAPPC14, EDNRA, GDF11, NEUROD1, FOSL2, DLGAP1, CCNG1, E2F6, SRSF7, ARHGEF15, HEPHL1, ARAP2, SURF4, RPRD1A, MCL1, NSF, FUT8, CXCL1, PDE7A, ARHGAP19, PHETA2, FAT4, PLAU, SUCNR1, IDH1, CEP76, PSEN2, SOCS3, PDSS1, NXF1, SEC23A, CDC37L1, IER5, SOX5, GBP3, ZFYVE26, CTDSPL2, GABRB1, MICAL1, RASA1, ITGA6, STX2, GPR27, PGCKA1, RAB27B, ZNF250, NR6A1, ARF4, VKORC1L1, PFN2, ITGA4, ELOVL5, DENND6A, MINPP1, CACHD1, RALGDS, FAM91A1, GPR150, ATP2C1, PCDH20, EXTL2, SLC25A14, SRSF6, ARL15, PRDM1, PIK3CB, REV1, PDCD10, LIN7C, TUBGCP3, FGF14, PIP4K2B, SLC6A9, ATXN1, MIA3, PCLAF, TMEM229A, CRIPT, KDM3A, ESCO1, PABPC1L2B, GJA1, WDR82, NFIB, TENT2, LRATD1, RNF222, IARS2, PTP4A1, SLC35D3, NEUROD6, ADRA1D, PURA, UBE2E3, NT5E, EBAG9, NKX6-1, KIT, C9orf72, DAAM2, STRIP1, EVX2, UBE2B, TTPA, MMD, DUS3L, HTRA3, BCOR, RWDD4, LEP, KLHL7, SMIM14, POLE3, PSMD9, LUC7L3, RARB, PAQR8, RFX6, GALNT7, GPR137C, SMAP1, TMEM181, TEPSIN, RNF122, ANKFY1, KCTD8, ZNF248, CDC50A, SOX9, NOVA1, FANCF, GNA13, GCLC, CALB1, GFRA1, MPP7, SLC15A1, GNAO1, ZFP41, SNX16, PPIL3, RSF1, SEC61A2, RAB38, GNG10, TMEM87A, DCBLD1, KCNE1, ARID4A, PRR14L, UBP1, SLC41A2, RPS21, RAB18, TMUB2, USP48, HMGB3, LRFN2, NR4A2, SKIL, CSNK1A1, JAK1, CCDC178, RAPGEF4, FBXL14, ACSM2A, CCNE2, SDAD1, ANKRD17, GRB10, BAK1, ABL1, TENT5A, EDEM3, MCTP1, CARF, NOL4, CLSTN1, MAP3K1, HLF, SOCS2, SKAP2, CAMK2D, ADAM19, BDH2, TRIM23, ORC2, DEXI, EPC1, SLC17A7, FAM110B, TAP1, JPH4, AZIN1, SELENOH, E2F3, TMEM121, SLC35F1, NAA50, ATP5PB, RMI1, MAPKAPK5, MRPL18, RUNDC3B, GSG1L, NAGPA, CAMK2N2, TAOK1, JAKMIP3, PAK4, TPM2, SYNGR3, PLAG1, METAP2, MFAP3L, RHEBL1, PIGA, RGL1, BECN1, RARG, UBAC1, LHX5, NDEL1, MED14, CCDC148, RGS9BP, DCAF7, MBNL3, MTMR4, RFTN2, COTL1, ELL2, TMED2, SC5D, RUMY2, RNF157, RAP2B, HOXA1, NRBP1, ACSM2B, GDPD5, FOCAD, UCP3, DPP8, PET117, CAPN5, GSR, RAB8A, TRPM7, IL6ST, PGM1, ARL4A, ZDHHC13, NRIP1, SEMA3A, ARL6IP6, LHX1, ACVR1, NKX2-2, LRRC8A, TMEM260, MZT1, INSIG2, ZFAND5, CAT, TAF4B, SYT1, CAPZA1, GLCCI1, CCDC71L, PAK5, YPEL2, COL13A1, CHSY1, SLC23A2, SLC25A34, BCL2L11, KXD1, TGFB2, CELF4, IL1RAPL2, ELMO1, ATOSA, MMP16, CHL1, POLR3G, CXCL13, RTN4R, STAC, JMY, TMCC1, CPEB4, SCN2A, CYYR1, CDK5R1, RCOR1, UBE2D3, GSKIP, SLC10A6, HEG1, TRAF3IP2, HNRNPDL, OLIG3, CAMK2N1, ELMOD2, TOB1, IRS2, MAP3K5, YPEL5, NPR3, VCF1, P4HA2, AMOTL2, NFATC2IP, NKD1, LRRC8D, MTDH, NT5DC3, INO80D, KLF7, THAP12, TCIM, SMIM10, OVOL1, SSBP2, CYP24A1, SNX18, MKRN3, CLOCK, YWHAZ, DDIT4, ASB3, ZNRF1, AP2A1, HIVEP1, RAVER2, ZKSCAN1, LCLAT1, MARCHF4, HSPA9, POLR2J2, ABI3BP, CORO2B, KDM5C, ADAM12, SH3RF1, HLX, SLC39A8, ATOH8, CALB2, ZNF200, FAP, UBE2F, ZNF280B, ZMPSTE24, NIT2, TTC39A, CCNT2, TASP1, ERBB4, EIF2D, UBE2J1, ITGA8, PRPF40A, CHD1, IL17RD, GPR75-ASB3, FAIM2, FAM131B, IGFBP5, DESI2, SYS1, ANO4, SOX4, C8orf44-SGK3, CARS1, CCDC43, PCDH1, TMEM170B, CTHRC1, MSANTD2, SCN1A, AP4E1, TP53RK, ADAM22, NAALADL2, MOCS2, FHDC1, OSMR, TCEA2, HELZ, CA10, GREM1, EED, ZC3H11A, PGP, C18orf32, GOLGA4, GPR146, SCN9A, ZNF618, ATP8A1, RUMY4, ARMC1, RUNX2, GPRASP3, CYRIA, LAMC2, CCND1, ING5, PBRM1, ZNF521, PTPN13, GOLGA1, RAB23, CELF3, DOCK7, SIRT1, DLEU7, COX5A, TIA1, VAMP4, PEX5L, ALKBH5, RAB4B, NEFM, DNAJB1, ZFC3H1, PPTC7, COL25A1, FBXO45, BCL2L2, RAB15, RASD1, DLL1, TBPL1, ZPBP2, KLHL20, UBE2I, PSMD7, KLF11, PON2, APBB2, VAPA, ING1, SIAH1, LRP4, MYLK, VIM, SKP2, CPNE8, GBP1, PLXNC1, NDP, PTEN, FAM81A, PPP2R5C, TGFBR3, JAKMIP2, CCR4, IP6K3, UBE2V2, OXR1, RTCB, SESTD1, ERG, BICDL1, CDCA7, DNAJC13, CNOT6, IRX4, ZBTB18, LIN28A, TTLL7, B4GALT6, GALR1, DOLPP1, ADO, DSPP, MSANTD3-TMEFF1, CCNY, IRF8, ZNF608, NUP35, MYBL2, AAK1, TXNDC5, MEX3B, ETV1, LGI1, PCED1A, GALNT3, PSMA4, GABRA5, CD40LG, SLC7A10, AJUBA, ALX1, ETS1, PPP1R14C, YBX1, CYCS, CYSLTR1, SMAD1, HOXB2, ERBIN, TMEFF1, FRMD6, FOXG1, ABHD6, CBX2, SCYL3, NUS1, CALCR, FUCA1, EPHA10, TBX20, SIX1, LYSMD3, SYCP1, ADAMTS3, NKAIN2, REEP3, KLHL2, GLDC, VPS26B, BEND7, ACTN1, KMT2E, FOXD1, TEX2, ZNF688, LSM14B, CAPN3, DLL4, ADAMTSL3, PPP3CA, KCNJ2, ARHGEF12, GFPT2, CXCL2, EPB41, SEMA6B, EYA2, CCDC117, LRRC17, PPARGC1A, SLC38A11, ERCC6L, KRAS, CXXC4, PPID, NRXN3, PCGF5, PIP4K2A, TFDP1, CHST1, SMIM15, SPHKAP, R3HDM1, MED1, WWP1, TCF4, BDP1, PTBP1, RNF220, CHST2, GNAI2, JDP2, YTHDC1, RAP1B, HOXB8, PAAF1, SOS2, SRSF2, RAB7A, SETD3, NRBF2, SRRM2, RAB32, DRC9, GRB7, PARP16, POP1, LAMC1, HOXA11, SEPTIN7, OMG, FRZB, CAPRIN1, CNTN4, PRRX1, SHOC2, EN2, MAB21L1, TBC1D10B, IRF2BPL, GMNC, COL9A3, TRO, USP45, PCGF3, CALU, STC2, SSR3, TUSC3, SGK3, RHBDF2, FAM43A, FXR1, MAP3K3, TBL1XR1, GTF2H1, FKBP3, PTPRD, PIGX, LHX8, RCBTB1, DBN1, GNPDA1, CFDP1, TTC14, PGM3, RFFL, MAN1A2, PI4K2B, MDH2, SLC39A5, DGKZ, CSAD, MICOS10, ELAVL4, NHLH2, SLC5A11, SOS1, GALNT1, NECAP1, PGGT1B, HSDL2, MAP3K12, SNX10, SOCS1, SLC16A6, LIMCH1, ANKRD13A, KLF10, MFSD11, ELAVL2, ATG5, PSMD5, MYCN, ZMYM6, P4HA1, RAB22A, LARGE1, DAW1, FAM13C, SOCS6, CFL2, CNBP, VAT1L, RANBP9, NYAP2, LRMDA, STIM2, SLC29A3, DHFR, ZNF382, SLC35F4, CBX7, SPECC1L, CBX3, PICALM, MBTPS2, PSEN1, CYB561, MBOAT1, ANAPC15, LMBR1L, GATM, ACTR3C, RABGAP1L, DDAH1, LIN28B, PPP3CB, PDCL, GATA5, CENPK, RASSF5, STRN3, SNAI1, TCF7, HOXD13, BNC1, DNAJC25-GNG10, SNX27, EPC2, GPR37, NR2F2, RAD23B, PHACTR2, CCDC91, MBNL1, DBF4, VOPP1, STK39, KMT2C, ZDHHC21, VIP, RRAD, LYN, GLUD2, CDH20, PDE5A, CUL2, AP3S1, CALM1, LINGO2, HYI, SCAF4, TESK2, BRD10, ARCN1, SELENON, STX16, BAZ2A, FAM133A, KCNRG, BTBD10, CHIC2, SLC22A5, DDHD1, SH2B3, ADRA2A, CPEB3, FGF20, TMEM106B, ATL2, MRPL43, SLC30A9, ERLIN1, SPOPL, SP8, LAMP2, SF3B1, ACTC1, TNFRSF21, TVP23B, PSPH, RUNX1T1, JUNB, RUBCNL, ST6GALNAC5, INSM1, ZNF385B, NFATC3
